Paper: PMC11544342
Gene lists read by software from the paper's tables and supplementary files (Rummagene). Names were converted to human gene symbols, whatever the organism studied; row order is not kept.

Column: resprot_v13i1e60496_app1.docx-3-CINAHL_Cumulative_Index_to_Nursing_and_Allied_Health_Literature_via_EBSCOhost_1981_to_present
Genes (17): PSMD1 RPS13 RPS15 RPS16 RPS17 RPS18 RPS19 RPS20 RPS21 RPS23 RPS24 RPS25 RPS26 RPS27 RPS28 RPS29 RPS5
